Source: Rummagene, which extracts columns of genes from supplementary tables. Genes are given as human symbols even where the study used another organism, and not in the table's order.

Genes (436): ABL1 ACVR1B ACVR2A AFDN AKT1 AKT2 AKT3 ALKBH2 ALKBH3 AMER1 APC APH1B AR ARID1A ARID1B ARID2 ARNT2 ASXL1 ATM ATR ATRX AXIN1 AXIN2 B2M BAD BAMBI BAP1 BAX BCL2L1 BCOR BID BMP4 BMPR1B BNIP3 BRAF CACNA1D CACNA2D1 CACNB2 CACNB3 CACNG4 CAPN2 CASP3 CASP7 CASP8 CBL CCNB1 CCND1 CCND2 CCND3 CD14 CDC14A CDC25B CDC7 CDH1 CDK2 CDK4 CDK6 CDKN1A CDKN1B CDKN1C CDKN2C CDKN2D CEBPA CHAD CHUK CIC COL1A1 COL1A2 COL27A1 COL3A1 COL4A5 COL5A1 COL5A2 COMP CREB3L1 CREB3L4 CREB5 CREBBP CSF1R CTNNB1 CUL1 CXCL8 CYLD DAXX DDB2 DDIT3 DDIT4 DLL1 DLL4 DNMT1 DNMT3A DTX3 DUSP10 DUSP4 DUSP5 DUSP6 EFNA1 EFNA5 EGF EGFR EIF4EBP1 ENDOG EP300 EPOR ERBB2 ERCC6 ETS2 EZH2 FANCC FANCF FANCG FBXW7 FGF10 FGF13 FGF2 FGF7 FGFR1 FGFR2 FGFR3 FLNA FLNC FLT1 FLT3 FN1 FOS FOSL1 FOXO4 FST FUBP1 FUT8 FZD3 FZD7 FZD8 GADD45A GADD45B GADD45G GAS1 GATA3 GHR GLI3 GNA11 GNAQ GNAS GNG12 GPC4 GRB2 GSK3B GTF2H3 H2AX H3-3A H3-5 H3C10 H3C2 H3C8 HDAC1 HDAC10 HDAC11 HDAC2 HDAC4 HDAC5 HDAC6 HES1 HGF HHEX HMGA1 HOXA10 HOXA9 HRAS HSP90B1 HSPA1A HSPA2 HSPA6 HSPB1 ID1 ID2 ID4 IDH1 IDH2 IGF1 IGF1R IGFBP3 IKBKB IKBKG IL11RA IL1R1 IL20RA IL2RB IL7R INHBA INHBB IRAK3 IRS1 ITGA2 ITGA3 ITGA6 ITGA7 ITGA9 ITGB3 ITGB4 ITGB6 ITGB8 JAG1 JAG2 JAK1 JAK2 JAK3 JUN KAT2B KDM5C KDM6A KIT KITLG KLF4 KMT2C KMT2D KRAS LAMA3 LAMA5 LAMB3 LAMC2 LAT LEF1 LEPR LFNG LIF LIFR LIG4 LRP2 LTBP1 MAD2L2 MAML2 MAP2K1 MAP2K2 MAP2K4 MAP3K1 MAP3K12 MAP3K13 MAP3K14 MAP3K20 MAP3K5 MAP3K8 MAPK1 MAPK10 MAPK3 MAPK8 MAPK8IP2 MAPK9 MAPT MCM2 MCM4 MCM7 MDC1 MDM2 MED12 MEN1 MET MFNG MGMT MLH1 MLLT3 MMP9 MSH2 MSH6 MTOR MYB MYC MYD88 NBN NCOR1 NF1 NF2 NFE2L2 NFKB1 NFKBIA NFKBIZ NGFR NOTCH1 NOTCH2 NOTCH3 NPM1 NR4A1 NR4A3 NRAS NSD1 NSD2 NSD3 NTHL1 NTRK2 NUMBL NUPR1 PBRM1 PBX1 PBX3 PCNA PDGFA PDGFB PDGFC PDGFD PDGFRA PDGFRB PHF6 PIK3CA PIK3CB PIK3CD PIK3CG PIK3R1 PIK3R2 PIK3R3 PIK3R5 PIM1 PLA2G2A PLA2G4F PLAT PLAU PLCB1 PLCB4 PLCE1 PLCG2 PLD1 PML POLB POLD4 POLR2D POLR2H PPARG PPP2CB PPP2R1A PPP3CA PPP3CB PPP3CC PPP3R1 PRDM1 PRKAA2 PRKACA PRKACB PRKAR2A PRKAR2B PRKCA PRKCB PRKDC PRKX PRLR PROM1 PTEN PTPN11 PTTG2 RAC1 RAC2 RAC3 RAD21 RAD50 RAD52 RAF1 RASA4 RB1 RBX1 RELA RFC3 RHOA RPS27A RPS6KA5 RRAS2 RUNX1 RUNX1T1 SETBP1 SETD2 SF3B1 SFN SFRP1 SFRP2 SFRP4 SHC1 SHC2 SIN3A SKP1 SKP2 SMAD2 SMAD3 SMAD4 SMAD9 SMARCA4 SMARCB1 SMC1A SMC3 SOCS2 SOCS3 SOS1 SOS2 SOX17 SOX9 SP1 SPP1 SPRY1 SPRY2 SPRY4 SRSF2 STAG2 STAT1 STAT3 STK11 STMN1 SUV39H2 SYK TBL1XR1 TCF3 TET2 TFDP1 TGFB1 TGFB3 TGFBR2 THBS1 THBS4 THEM4 TIAM1 TLR2 TLR4 TMPRSS2 TNC TNFAIP3 TNFRSF10B TNFRSF10D TNFSF10 TP53 TRAF7 TSC1 U2AF1 UBB UBE2T VEGFA VEGFC VHL WEE1 WNT5A WNT6 XPA ZBTB16
Column: jbc-23-610-s001.xls-jbc-23-610-s001-Supplementary_Table_1_Differential_gene_expression_list
Caption: are listed in Table 2. All the data of analyzed genes are shown in **Supplementary Table 1**  Supplementary Table 1Differential gene expression list

Paper: PMC7779731
